Gene lists read by software from the paper's tables and supplementary files (Rummagene). Names were converted to human gene symbols, whatever the organism studied; row order is not kept.

Genes (9): CD14 CD209 CD80 CD86 GAPDH HPRT1 IL10 IL6 TNF
Column: 44164_2023_Article_47.nxml-Table_2-Gene

Genes (5): CD14 CD209 CD80 CD86 IL10
Column: 44164_2023_47_MOESM1_ESM.pdf-0-Unnamed_0

Paper: PMC11756451
